Source: Rummagene, which extracts columns of genes from supplementary tables. Genes are given as human symbols even where the study used another organism, and not in the table's order.

Genes (991): A4GALT, ABCA1, ABCB1, ABCB9, ABCC4, ABCC5, ABCG1, ABHD17C, ABHD3, ABTB2, ABTB3, ACSL4, ACSM1, ACSM3, ACTB, ACTG1, ACTN1, ADAM28, ADAMTS3, ADAMTS6, ADARB1, ADD2, ADGRE2, ADGRE5, AFF3, AGAP1, AHCYL2, AHNAK, AHR, AHSP, AIG1, AKAP13, AKAP19, AKR1C1, AKR1C3, ALAS2, ALCAM, ALDH1A1, ALDH2, AMMECR1, ANGPT1, ANK1, ANKH, ANKRD6, ANLN, ANP32E, ANTXR2, ANXA1, ANXA2, AOAH, APBA2, APOC1, APOE, APOLD1, APP, AREG, ARHGAP10, ARHGAP11A, ARHGAP11B, ARHGAP21, ARHGAP25, ARHGAP26, ARHGAP31, ARHGAP32, ARHGAP42, ARHGEF12, ARID5B, ARL15, ARL6IP1, ASAP1, ASF1B, ASPM, ATAD2, ATAD5, ATF3, ATF7IP2, ATP10A, ATP11A, ATP2B1, ATP2C1, ATP5IF1, ATP5MC1, ATP5MC3, ATP7B, ATP8B4, AURKA, AURKB, AUTS2, AVP, BACE2, BACH2, BANK1, BARD1, BASP1, BBS9, BCL2, BEX1, BHLHE40, BID, BIRC5, BLM, BLVRB, BMP2K, BOLA3, BRCA1, BRCA2, BRIP1, BTG2, BUB1, BUB1B, C12orf75, C16orf95, C1QBP, CA1, CA2, CABLES1, CACYBP, CALM2, CALN1, CALR, CAMK1D, CAMKMT, CARD11, CARMIL1, CASK, CAST, CAT, CAVIN2, CCDC112, CCDC150, CCDC200, CCDC50, CCDC7, CCNA2, CCNB1, CCNB2, CCND3, CCNE2, CCSER1, CCT5, CCT6A, CD36, CD40LG, CD44, CD52, CD63, CD69, CD74, CD83, CDC20, CDC25C, CDC42BPA, CDC45, CDC6, CDCA2, CDCA4, CDCA5, CDCA8, CDH1, CDK1, CDK4, CDKN2D, CDKN3, CDR2, CDT1, CEBPB, CELF2, CENPE, CENPF, CENPH, CENPK, CENPM, CENPN, CENPP, CENPU, CENPW, CENPX, CEP128, CEP152, CFD, CHAF1A, CHEK1, CHRM3, CHST11, CIB2, CIITA, CIP2A, CIT, CITED2, CITED4, CKAP2L, CKB, CKS1B, CKS2, CLEC11A, CLSPN, CLU, CNKSR3, CNRIP1, CNTNAP2, COCH, COL6A5, COL6A6, CORO1A, COTL1, CPA3, CPB1, CPED1, CPPED1, CPQ, CPVL, CRACD, CRADD, CRIP1, CRPPA, CSF1, CSF2RB, CSKMT, CST3, CTDSPL, CTNNAL1, CTNNBL1, CTSH, CTSZ, CTTN, CXADR, CXCR4, CYB5D2, CYBA, CYP7B1, CYTH3, CYTL1, DAAM1, DACH1, DAD1, DDI2, DDIT4, DENND1A, DEPDC1, DEPTOR, DFFB, DGKD, DHFR, DHRS3, DIAPH2, DIAPH3, DISC1, DIXDC1, DLC1, DLG2, DLGAP5, DNA2, DNAH14, DNAJA4, DNAJC6, DNAJC9, DNMT1, DNPH1, DOCK10, DOCK5, DPH6, DPP10, DSCC1, DST, DTL, DTWD2, DTYMK, DUSP1, DUT, DYNC2H1, DYNLL1, E2F1, E2F8, ECE1, ECT2, EEF1B2, EIF3A, EIF5A, ELL2, ELMO1, ELOVL6, ELOVL7, ELP4, EMILIN2, EMP3, EPB41L2, EPB42, EPCAM, EPOR, EPSTI1, EREG, ERG, ESCO2, ETV3, ETV6, EVI5, EXO1, EXOC6B, EXT1, FAAH2, FABP5, FAM107B, FAM13A, FAM171A1, FAM178B, FAM89A, FANCA, FANCC, FANCD2, FANCI, FBXL13, FBXL20, FBXO5, FBXW7, FCER1A, FCGR2A, FCGRT, FCHSD2, FECH, FEN1, FER, FERMT3, FGD4, FHIT, FHL1, FIGN, FKBP4, FNDC3B, FOS, FOSB, FOSL1, FOSL2, FOXM1, FOXO1, FREM1, FRY, FTH1, FXN, FYB1, GAD1, GADD45A, GADD45B, GAL, GALC, GAPDH, GATA1, GATA2, GCNT2, GFI1B, GINS2, GLRX, GLRX5, GLUL, GMNN, GMPR, GNAI1, GNG2, GNG7, GP1BB, GPC5, GPC6, GPHN, GPR155, GRB10, GRK3, GRTP1, GSTP1, GTSE1, GTSF1, GYPC, H1-0, H1-10, H1-2, H1-3, H1-4, H1-5, H2AC11, H2AC12, H2AC13, H2AC14, H2AC16, H2AC17, H2AC20, H2AC6, H2AX, H2AZ1, H2BC11, H2BC9, H3-3B, H3C10, H3C2, H3C4, H3C7, H3C8, H4C3, HAVCR2, HBA1, HBA2, HBB, HBD, HBG1, HBG2, HBQ1, HCST, HEBP1, HELLS, HERPUD1, HES6, HFM1, HIP1, HIVEP3, HJURP, HLA-DPA1, HLA-DPB1, HLA-DQB1, HLA-DRA, HLA-DRB1, HLTF, HMBS, HMGA1, HMGB1, HMGB2, HMGN2, HMGN5, HMMR, HNRNPA2B1, HNRNPAB, HNRNPLL, HOOK1, HPGDS, HSP90AA1, HSP90AB1, HSP90B1, HSPA1A, HSPA5, HSPA8, HSPD1, HSPE1, HSPH1, ID2, IER2, IFI27, IFI6, IFIT2, IFIT3, IFITM3, IGF2R, IGFBP2, IGFBP7, IGLL1, IKZF2, IL1B, IL1RAP, IL7, IMMP2L, INCENP, INPP4B, IRF1, ISG15, ISOC2, ITGA2B, ITGA9, ITGB2, ITM2C, ITPR2, JAZF1, JUN, JUNB, KCNH2, KCNQ5, KCTD1, KEL, KHDRBS2, KIAA0825, KIAA1328, KIAA1958, KIF11, KIF14, KIF15, KIF20B, KIF23, KIF2C, KIF4A, KIFC1, KIT, KLF1, KLF6, KNL1, KSR1, KYNU, LAMA2, LAT, LCA5, LCP1, LDHA, LDLRAD3, LDLRAD4, LEF1, LEPR, LGALS1, LGALS3, LHFPL6, LIG1, LITAF, LMNA, LMNB1, LMO4, LPCAT3, LRIG1, LRMDA, LRRC75A, LRRC8C, LSP1, LST1, LTBP1, LXN, LYAR, LYN, LYZ, MACC1, MAD2L1, MAFF, MAGI3, MAK, MALRD1, MALT1, MAML2, MAN1A1, MANF, MAP2K1, MAP2K2, MAP3K8, MARCHF3, MARCKS, MARCKSL1, MAST4, MASTL, MBOAT2, MCL1, MCM10, MCM3, MCM4, MCM5, MCM6, MCM7, MCTP1, MCTP2, MDM2, MECOM, MED12L, MEF2A, MEF2C, MEIS1, MELK, MGST1, MICAL2, MICOS10, MIF, MIMS2, MINPP1, MITF, MKI67, MLLT3, MMRN1, MMS22L, MND1, MOB1B, MOB3B, MOK, MPC2, MPO, MPP7, MPST, MRPL12, MRPS34, MT-CO2, MT-CO3, MT-ND5, MT1X, MT2A, MTCL1, MTHFD1L, MTSS1, MXD3, MYADM, MYBL2, MYC, MYH10, MYL4, MYO16, MYO1D, MYO1F, NAA38, NAALADL2, NAMPT, NASP, NCAPG, NCAPG2, NCAPH, NCKAP1, NCS1, NDC1, NDC80, NDFIP2, NDUFS5, NECAB1, NEDD4L, NEK2, NFIA, NFIL3, NFKB1, NFKBIA, NFKBIZ, NIBAN1, NID1, NKAIN2, NLGN1, NME1, NME4, NMNAT3, NMU, NOP10, NPW, NR4A1, NR4A2, NUCKS1, NUCLEOLIN, NUF2, NUP62CL, NUSAP1, OASL, OAT, ODC1, OPHN1, ORC1, ORC6, OSBPL3, OSBPL6, P2RY14, P2RY8, PA2G4, PAG1, PALM2AKAP2, PAM, PARP8, PBX1, PCDH9, PCED1B, PCLAF, PCNA, PDE3B, PDE4D, PDE7A, PDIA6, PDLIM1, PDLIM5, PDZD2, PDZD8, PEAK1, PECAM1, PFN1, PHTF1, PIEZO2, PIK3AP1, PIK3CD, PIK3R1, PIP4K2A, PIP5K1B, PITPNC1, PKIA, PKLR, PKM, PLAC8, PLAGL1, PLCB1, PLCB4, PLD1, PLEK, PLEKHG1, PLIN2, PLS1, PLXDC2, PMAIP1, PNMT, POLA1, POLE, POLE2, POLQ, POLR2L, PPIA, PPIF, PPM1H, PPM1L, PPP1R12B, PPP1R14A, PPP1R16B, PPP1R9A, PPP2R3A, PRC1, PRDX1, PRDX2, PRELID1, PRIM2, PRKAR2B, PRKCB, PRKCE, PRKDC, PRKG1, PRKG2, PRKN, PROM1, PRR11, PRSS57, PRTN3, PSD3, PSTPIP2, PTH2R, PTK2, PTMA, PTMS, PTPRD, PTPRE, PTPRJ, PTTG1, PUDP, QTMAN, RAB11FIP1, RAB32, RACGAP1, RAD51, RAD51AP1, RAD51B, RAN, RANBP1, RANBP17, RAP1GAP2, RAPGEF1, RASA3, RBL1, RBPMS2, RCAN3, RCSD1, REXO2, RFESD, RFX2, RFX3, RGCC, RGS16, RGS18, RGS2, RHAG, RHOB, RIF1, RIPOR3, RNASE1, RNF130, RNF220, RNLS, RPL22L1, RPS6KA5, RRM1, RRM2, RTTN, RUNX2, RUNX3, RXFP1, RYR3, S100A10, S100A11, S100A4, S100A6, SACK1D, SAE1, SAMD12, SAMSN1, SAT1, SBF2, SCPEP1, SDF2L1, SEC24D, SEL1L3, SELENBP1, SEMA3C, SEMA4D, SERPINB1, SERPINB9, SERPINE2, SFMBT1, SFMBT2, SGIP1, SGPP1, SH3BGRL3, SHCBP1, SIPA1L1, SKA3, SKAP1, SKI, SLC12A6, SLC14A1, SLC15A4, SLC16A9, SLC22A10, SLC22A15, SLC22A23, SLC24A3, SLC25A21, SLC2A1, SLC2A13, SLC2A14, SLC2A3, SLC38A1, SLC39A11, SLC39A8, SLC40A1, SLC43A2, SLC44A1, SLC4A4, SLC66A2, SLC7A5, SLC8A3, SLC9A9, SLCO3A1, SMC1A, SMC2, SMC4, SMIM1, SMIM10, SMIM24, SMYD3, SNCA, SNRPG, SNTB1, SNX25, SOD1, SORBS1, SORL1, SOS1, SOX4, SPC24, SPC25, SPECC1, SPI1, SPIRE1, SPRED1, SPRED2, SPTA1, SPTB, SRGN, SRM, SSX2IP, ST6GAL2, ST6GALNAC1, ST8SIA6, STARD9, STAT1, STAT4, STIL, STK33, STMN1, STON2, STXBP5, SUCLG2, SUMF1, SUPT16H, SUPT3H, SVIL, SYCP2L, SYNGR1, TACC3, TAF4B, TAFA2, TAMALIN, TANC1, TANC2, TBC1D32, TCF4, TCF7L2, TENT5A, TESC, TEX14, TFDP1, TFPI, TFR2, TFRC, TGFB1, TGFBR2, THRB, TIMP1, TIMP3, TIPARP, TK1, TLCD4, TLE1, TLE4, TMEM117, TMEM131L, TMEM141, TMEM14B, TMEM14C, TMEM164, TMEM63C, TMOD1, TMPO, TMSB10, TMSB4X, TNFAIP3, TNFAIP8, TNFSF13B, TNIK, TOMM40, TOP2A, TOX, TPI1, TPK1, TPM1, TPM4, TPSAB1, TPSB2, TPST1, TPX2, TRIB2, TRIM24, TROAP, TSC22D3, TSPAN14, TSPAN5, TST, TTC27, TTC28, TTC7A, TTK, TUBA1A, TUBA1B, TUBA1C, TUBA4A, TUBB, TUBB2A, TUBB4B, TUBB6, TXK, TXNIP, TYMS, UBAC1, UBE2C, UBE2E2, UBE2S, UBE2T, UGCG, UGGT2, UHRF1, UNG, UROD, VASP, VCL, VEGFA, VIM, VWDE, WDFY3, WDHD1, WDR62, WDR76, WIPF3, WRN, WWC2, WWOX, XK, XKR6, XRCC2, YBX1, ZBTB16, ZBTB20, ZC4H2, ZCCHC7, ZEB1, ZEB2, ZFP36, ZFP36L1, ZFP36L2, ZFPM2, ZGRF1, ZHX3, ZMYND8, ZNF331, ZNF367, ZNF385D, ZNF438, ZNF704, ZNF804A, ZNF804B, ZSWIM5, ZWINT
Column: 41588_2026_2751_MOESM4_ESM.xlsx-Table_S22_-_DEA_EP_Baseline-Supplementary_Table_22_Differential_Gene_Expression_Analysis_-Baseline_MUT_vs_Baseline_WT

Genes (1104): ABCA1, ABCB1, ABCC4, ABCC5, ABCG1, ABHD17C, ABHD3, ABR, ABTB3, ACSL4, ACSM3, ACTB, ACTG1, ACTN1, ADAM19, ADAM28, ADAMTS6, ADARB1, ADGRB3, ADGRE2, ADGRE5, ADGRG5, ADGRG6, AFF2, AFF3, AHCYL2, AHNAK, AHR, AHSP, AIG1, AKAP13, AKAP19, AKR1C3, ALCAM, ALDH1A1, ALDH2, AMMECR1, ANGPT1, ANGPT2, ANK3, ANKH, ANKRD6, ANLN, ANO5, ANP32E, ANTXR2, ANXA1, ANXA2, AOAH, AP1S3, APBB2, APOLD1, APP, AREG, ARHGAP10, ARHGAP11A, ARHGAP11B, ARHGAP21, ARHGAP25, ARHGAP26, ARHGAP31, ARHGAP32, ARHGAP42, ARHGEF12, ARID5B, ARL15, ARL4C, ARL6IP1, ARSI, ASAP1, ASF1B, ASPM, ATAD2, ATAD5, ATF3, ATF7IP2, ATP10A, ATP10D, ATP11A, ATP2B1, ATP2C1, ATP5IF1, ATP5MC1, ATP5MC3, ATP8B4, AURKB, AUTS2, AVP, AXL, AZU1, BAALC, BACH2, BAHCC1, BANK1, BARD1, BASP1, BBS9, BCAR3, BCL2, BEX1, BHLHE40, BICC1, BID, BIRC5, BLM, BLVRB, BMP2K, BMPR1B, BOLA3, BRCA1, BRCA2, BRIP1, BTG2, BUB1, BUB1B, C12orf75, C1QBP, C1QTNF4, CA1, CA2, CABLES1, CACNA1D, CACNB2, CACNB4, CACYBP, CALCRL, CALM2, CALN1, CALR, CAMK1D, CAMKMT, CARD11, CARMIL1, CASK, CAST, CAT, CAVIN2, CCDC112, CCDC150, CCDC200, CCDC50, CCDC7, CCNA2, CCNB1, CCNB2, CCND3, CCNE2, CCSER1, CCT5, CCT6A, CD44, CD48, CD52, CD63, CD69, CD74, CD79B, CD83, CD9, CD96, CDC25C, CDC42BPA, CDC45, CDC6, CDCA2, CDCA4, CDCA5, CDCA8, CDH2, CDK1, CDK4, CDKN1A, CDKN1C, CDKN2D, CDKN3, CDR2, CDT1, CEBPA, CEBPB, CEBPD, CELF2, CEMIP, CENPE, CENPF, CENPH, CENPK, CENPM, CENPN, CENPP, CENPU, CENPW, CENPX, CEP112, CEP126, CEP128, CEP152, CFD, CHAF1A, CHEK1, CHRM3, CHST11, CIITA, CIP2A, CIT, CITED2, CITED4, CKB, CKS1B, CKS2, CLDN10, CLEC11A, CLEC12A, CLSPN, CLU, CMTM8, CNKSR3, COBLL1, COL24A1, CORO1A, COTL1, CPA3, CPED1, CPPED1, CPQ, CPVL, CRACD, CRADD, CREB5, CRHBP, CRIM1, CRIP1, CRPPA, CRYBG1, CSF2RA, CSF3R, CSKMT, CST3, CST7, CTDSPL, CTNNAL1, CTNNBL1, CTSG, CTSZ, CUBN, CXCL2, CXCL8, CXCR4, CYB5D2, CYBA, CYP7B1, CYRIA, CYTH3, CYTH4, CYTL1, DAAM1, DAB1, DACH1, DAD1, DAPP1, DCLK2, DDI2, DDIT4, DENND1A, DEPTOR, DFFB, DGKD, DGKH, DHFR, DHRS3, DIAPH2, DIAPH3, DISC1, DIXDC1, DLC1, DLG2, DNA2, DNAH14, DNAJA4, DNAJC6, DNAJC9, DNM3, DNMT1, DNPH1, DNTT, DOCK1, DOCK10, DOCK3, DOCK4, DOCK5, DPH6, DPP10, DPYSL3, DSCC1, DST, DTL, DTWD2, DTYMK, DUSP1, DUSP2, DUSP6, DUT, DYNC2H1, DYNLL1, E2F1, E2F7, E2F8, EBF4, ECE1, ECT2, EEF1B2, EEPD1, EIF3A, EIF5A, ELANE, ELL2, ELMO1, ELN, ELOVL6, ELOVL7, ELP4, EMILIN2, EMP1, EMP3, ENPP2, EPB41L2, EPB41L3, EPS8, EPSTI1, EREG, ERG, ESCO2, ESR1, ETV3, ETV6, EVI5, EXO1, EXOC6B, EXT1, FAAH2, FABP5, FAM107B, FAM111B, FAM13A, FAM89A, FANCA, FANCC, FANCD2, FANCI, FBXL13, FBXL20, FBXO5, FBXW7, FCER1G, FCGRT, FCHSD2, FECH, FEN1, FER, FERMT3, FGD4, FGFR1, FHIT, FHL1, FIGN, FKBP4, FLT3, FNDC3B, FOS, FOSB, FOSL1, FOSL2, FOXM1, FOXO1, FREM1, FRY, FTH1, FXN, FYB1, GADD45A, GADD45B, GALC, GALNT14, GALNT3, GAPDH, GAS2, GAS7, GATA2, GCNT2, GINS2, GLRX, GLRX5, GLUL, GMNN, GMPR, GNAI1, GNG11, GNG2, GNG7, GPAT3, GPC5, GPC6, GPHN, GPR155, GPRIN3, GRAMD1B, GRB10, GRIP1, GRK3, GRK5, GSN, GSTP1, GTSE1, GTSF1, GYPC, H1-0, H1-10, H1-2, H1-3, H1-4, H1-5, H2AC11, H2AC12, H2AC13, H2AC14, H2AC16, H2AC17, H2AC20, H2AC6, H2AX, H2AZ1, H2BC9, H3-3B, H3C10, H3C2, H3C4, H3C8, H4C3, HAVCR2, HBA1, HBB, HBD, HBEGF, HCK, HCST, HDAC9, HDX, HEBP1, HELLS, HEMGN, HERPUD1, HFM1, HGF, HIP1, HIVEP3, HLA-DPA1, HLA-DPB1, HLA-DQA1, HLA-DQB1, HLA-DRA, HLA-DRB1, HLTF, HMBS, HMGA1, HMGB1, HMGB2, HMGN2, HMGN5, HNRNPA2B1, HNRNPAB, HNRNPLL, HOPX, HPGD, HPGDS, HRH2, HSP90AA1, HSP90AB1, HSP90B1, HSPA1A, HSPA5, HSPA8, HSPD1, HSPE1, HSPH1, ICAM1, ID1, ID2, IER2, IER3, IFI30, IFI6, IFITM3, IGF2R, IGFBP2, IGFBP7, IGLL1, IKZF2, IL12RB2, IL1B, IL1RAP, IL2RA, IL7, IMMP2L, INCENP, INPP4B, IQCJ-SCHIP1, IQGAP3, IRF1, ISG15, ISOC2, ITGA2, ITGA9, ITGAL, ITGB2, ITGB5, ITGB8, ITM2C, ITPR2, ITSN1, JAM3, JAML, JUN, JUNB, KAZN, KCNQ5, KCNT2, KHDRBS2, KHDRBS3, KIAA0825, KIAA1328, KIAA1958, KIF11, KIF14, KIF15, KIF20B, KIF26B, KIF2C, KIF4A, KIFC1, KIT, KLF2, KLF6, KLHL13, KNL1, KSR1, KYNU, L3MBTL4, LAMA2, LCP1, LDHA, LDLRAD4, LEPR, LGALS1, LHFPL6, LIG1, LIMCH1, LITAF, LMNA, LMNB1, LMO4, LPCAT3, LRIG1, LRMDA, LRRC75A, LRRC8C, LSP1, LST1, LTB, LXN, LYAR, LYN, LYZ, MACC1, MAD2L1, MAFF, MAGI2, MAGI3, MAK, MALRD1, MALT1, MAMDC2, MAML2, MAN1A1, MANF, MAP2K1, MAP2K2, MAP3K8, MARCHF3, MARCKS, MARCKSL1, MAST4, MASTL, MBOAT2, MCL1, MCM10, MCM3, MCM4, MCM5, MCM6, MCM7, MCOLN2, MCTP1, MCTP2, MDFIC, MDK, MDM2, MECOM, MED12L, MEF2A, MEF2C, MEIS1, MELK, MGST1, MICAL2, MICOS10, MIF, MIMS2, MINPP1, MKI67, MLLT3, MMRN1, MMS22L, MND1, MOB1B, MOB3B, MOK, MPC2, MPO, MPP7, MPST, MRPL12, MRPS34, MT-CO2, MT-CO3, MT-ND5, MT1X, MT2A, MTHFD1L, MXD3, MYADM, MYBL2, MYC, MYCN, MYH10, MYLK, MYO1D, MYO1E, MYO1F, MZB1, NAA38, NAALADL2, NAMPT, NASP, NAV1, NBEA, NCALD, NCAPG, NCAPG2, NCAPH, NDC1, NDC80, NDUFS5, NEDD4L, NEDD9, NEGR1, NEK10, NFIA, NFIL3, NFKB1, NFKBIA, NFKBIZ, NHSL1, NIBAN1, NKAIN2, NKG7, NLGN1, NME1, NME4, NMNAT3, NOP10, NOS1AP, NPDC1, NPW, NR4A1, NR4A2, NR4A3, NRG4, NRGN, NRXN3, NUCKS1, NUCLEOLIN, NUF2, NUSAP1, OAT, ODC1, OPHN1, ORC1, ORC6, OSBPL3, OSM, OTULINL, P2RY14, P2RY8, PA2G4, PAG1, PALD1, PALLD, PALM2AKAP2, PAM, PARD3, PARD3B, PARP8, PBX1, PCBP3, PCDH9, PCED1B, PCLAF, PCNA, PCSK5, PDE3B, PDE4A, PDE4B, PDE4D, PDE5A, PDE7A, PDE7B, PDGFA, PDGFD, PDIA6, PDLIM1, PDLIM5, PDZD2, PDZD8, PEAK1, PECAM1, PFN1, PHGDH, PHLDB2, PHTF1, PIEZO2, PIK3AP1, PIK3CD, PIK3R1, PIK3R5, PIP4K2A, PIP5K1B, PITPNC1, PJVK, PKIA, PKM, PLAC8, PLAGL1, PLAUR, PLCB1, PLCB4, PLD1, PLD4, PLEK, PLIN2, PLK2, PLXDC2, PMAIP1, POLA1, POLE, POLE2, POLQ, POLR2L, POU2F2, PPIA, PPIF, PPM1H, PPM1L, PPP1R12B, PPP1R16B, PPP1R9A, PPP2R2B, PPP2R3A, PRAG1, PRAM1, PRC1, PRDX1, PRDX2, PRELID1, PREX2, PRIM2, PRKAR2B, PRKCA, PRKCB, PRKCE, PRKDC, PRKG1, PRKG2, PRKN, PROM1, PRR11, PRR16, PRSS57, PRTFDC1, PRTN3, PSD3, PSTPIP2, PTGS2, PTK2, PTMA, PTMS, PTPN14, PTPRD, PTPRE, PTPRJ, PTPRM, PTTG1, PUDP, PXDN, QTMAN, RAB11FIP1, RAB27B, RAB31, RAB32, RACGAP1, RAD51, RAD51AP1, RAD51B, RAN, RANBP1, RANBP17, RAP1GAP2, RAPGEF1, RASA3, RASAL2, RASGRP3, RASSF8, RBL1, RBM47, RBPMS, RCAN3, RCSD1, RETREG1, REXO2, RFX2, RFX3, RFX8, RGCC, RGS1, RGS16, RGS2, RHEX, RHOB, RIF1, RIN2, RNASE2, RNF130, RNF150, RNF220, RNLS, RORA, RPL22L1, RPS6KA2, RPS6KA5, RRM1, RRM2, RTKN2, RTTN, RUNX2, RUNX3, RXFP1, S100A10, S100A11, S100A4, S100A6, S100Z, SAE1, SAMD12, SAMD4A, SAMHD1, SAMSN1, SAT1, SBF2, SCD5, SCML4, SCPEP1, SDF2L1, SDK2, SEC24D, SEL1L3, SELL, SEMA3C, SEMA4D, SERPINB1, SERPINB8, SERPINB9, SERPINE2, SETBP1, SFMBT2, SGIP1, SGPP1, SH3BGRL3, SH3BP5, SH3RF3, SHCBP1, SHROOM4, SIPA1L1, SKA3, SKAP1, SKI, SLA, SLC12A6, SLC15A4, SLC22A15, SLC24A3, SLC2A13, SLC2A3, SLC2A5, SLC38A1, SLC39A11, SLC39A8, SLC40A1, SLC43A2, SLC44A1, SLC66A2, SLC7A5, SLC8A3, SLCO3A1, SLCO5A1, SMC1A, SMC2, SMC4, SMIM14, SMIM24, SMYD3, SNCA, SNRPG, SNTB1, SOCS3, SOD1, SORBS1, SORL1, SOS1, SOX4, SPC24, SPC25, SPECC1, SPI1, SPINK2, SPIRE1, SPNS3, SPOCK3, SPRED1, SPRED2, SPSB1, SRGAP3, SRGN, SRM, SSX2IP, ST3GAL6, ST6GALNAC3, ST8SIA6, STARD9, STAT1, STAT4, STIL, STK32B, STK33, STMN1, STON2, STOX2, STXBP5, SULF2, SUMF1, SUPT16H, SUPT3H, SVIL, SYNGR1, SYT1, SYTL3, TACC3, TAF4B, TAFA2, TAMALIN, TANC1, TANC2, TASL, TBC1D32, TCF4, TCF7L2, TENT5A, TESC, TEX14, TFDP1, TFPI, TFRC, TGFB1, TGFBR2, THRB, TIAM1, TIGAR, TIMP1, TIPARP, TK1, TLE4, TMEM117, TMEM131L, TMEM141, TMEM14B, TMEM14C, TMEM163, TMEM164, TMPO, TMSB10, TMSB4X, TMTC2, TNFAIP3, TNFAIP8, TNFRSF10C, TNFRSF21, TNFRSF4, TNFSF13B, TNIK, TOMM40, TOP2A, TOX, TPI1, TPK1, TPM1, TPM2, TPM4, TPSAB1, TPSB2, TPST1, TPX2, TRERF1, TRH, TRIM2, TRIM24, TSC22D3, TSPAN14, TSPAN5, TSPOAP1, TST, TTC27, TTC28, TTC7A, TTK, TTLL7, TUBA1A, TUBA1B, TUBA1C, TUBB, TUBB4B, TUBB6, TXK, TXNIP, TYMS, TYROBP, UBAC1, UBASH3B, UBE2C, UBE2E2, UBE2S, UBE2T, UGGT2, UHRF1, UNG, UPP1, UROD, UST, VASP, VCL, VEGFA, VIM, VPREB1, VWDE, WDFY3, WDHD1, WDR49, WDR62, WDR76, WRN, WT1, WWC2, WWOX, XKR6, XRCC2, YBX1, ZBTB16, ZBTB20, ZC3H12B, ZC4H2, ZCCHC7, ZEB1, ZEB2, ZFP36, ZFP36L1, ZFP36L2, ZFYVE28, ZGRF1, ZHX3, ZMYND8, ZNF331, ZNF367, ZNF385D, ZNF438, ZNF704, ZNF804A, ZSWIM5, ZWINT
Column: 41588_2026_2751_MOESM4_ESM.xlsx-Table_S22_-_DEA_GMP_Baseline-Supplementary_Table_22_Differential_Gene_Expression_Analysis_-Baseline_MUT_vs_Baseline_WT

Genes (996): ABCA1, ABCB1, ABCC4, ABCC5, ABCG1, ABHD17C, ABHD3, ABR, ABTB3, ACSL4, ACSM3, ACTB, ACTG1, ACTN1, ADAM28, ADAMTS1, ADAMTS6, ADARB1, ADGRB3, ADGRE2, ADGRE5, ADGRG5, ADGRG6, AFF3, AHCYL2, AHNAK, AHR, AHSP, AIG1, AKAP12, AKAP13, AKAP19, AKAP6, AKR1C3, ALCAM, ALDH1A1, ALDH2, ANGPT1, ANK3, ANKH, ANKRD6, ANP32E, ANTXR2, ANXA1, ANXA2, AOAH, AP1S3, APBA2, APBB2, APOLD1, APP, AREG, ARHGAP10, ARHGAP11A, ARHGAP11B, ARHGAP21, ARHGAP25, ARHGAP26, ARHGAP31, ARHGAP32, ARHGAP6, ARHGEF12, ARID5B, ARL15, ARL6IP1, ARSI, ASAP1, ATAD2, ATAD5, ATF3, ATF7IP2, ATP10A, ATP10D, ATP11A, ATP2B1, ATP2C1, ATP5IF1, ATP5MC1, ATP5MC3, ATP8B4, AUTS2, AVP, AXL, BAALC, BACE2, BACH2, BAHCC1, BANK1, BARD1, BASP1, BBS9, BCAR3, BCL2, BEX1, BHLHE40, BID, BLM, BLVRB, BMP2K, BMP6, BMPR1B, BOLA3, BRCA1, BRCA2, BRIP1, BTG2, C12orf75, C1QBP, C1QTNF4, CA1, CA2, CABLES1, CACNA1D, CACNB2, CACYBP, CALCRL, CALM2, CALN1, CALR, CAMK1D, CAMKMT, CARD11, CARMIL1, CASK, CAST, CAT, CAVIN2, CCDC112, CCDC200, CCDC50, CCDC7, CCND3, CCSER1, CCT5, CCT6A, CD44, CD48, CD52, CD63, CD69, CD74, CD79B, CD83, CD9, CDC42BPA, CDC42BPB, CDCA4, CDK4, CDKN1A, CDKN1C, CDKN2D, CDR2, CDT1, CEBPB, CELF2, CENPE, CENPF, CENPH, CENPK, CENPN, CENPP, CENPU, CENPW, CENPX, CEP112, CEP126, CEP128, CEP152, CHAF1A, CHEK1, CHRM2, CHRM3, CHST11, CIITA, CIP2A, CITED2, CITED4, CKB, CKS1B, CKS2, CLDN10, CLEC11A, CLEC7A, CLU, CMTM8, CNKSR3, CNTN4, CNTNAP2, COBLL1, COL24A1, CORO1A, COTL1, CPED1, CPPED1, CPQ, CPVL, CRACD, CRADD, CREB5, CRHBP, CRIM1, CRIP1, CRPPA, CSF3R, CSKMT, CST3, CTDSPL, CTNNA3, CTNNAL1, CTNNBL1, CTSZ, CUBN, CXCL2, CXCL3, CXCL8, CXCR4, CYB5D2, CYBA, CYP7B1, CYRIA, CYTH3, CYTH4, CYTL1, DAAM1, DACH1, DAD1, DAPP1, DCLK2, DDIT4, DENND1A, DEPTOR, DGKD, DGKH, DHFR, DHRS3, DIAPH2, DIAPH3, DISC1, DIXDC1, DLG2, DNA2, DNAH14, DNAJA4, DNAJC6, DNAJC9, DNM3, DNMT1, DNPH1, DOCK1, DOCK10, DOCK3, DOCK4, DOCK5, DOK5, DOK6, DPH6, DPP10, DPYSL3, DSCC1, DST, DTL, DTWD2, DTYMK, DUSP1, DUSP2, DUSP4, DUSP6, DUT, DYNC1I1, DYNC2H1, DYNLL1, EBF1, EBF4, ECE1, EEF1B2, EEPD1, EGFL6, EIF3A, EIF5A, ELL2, ELMO1, ELN, ELOVL6, ELOVL7, ELP4, EMCN, EMILIN2, EMP1, EMP3, ENPP2, EPB41L2, EPB41L3, EPSTI1, EREG, ERG, ESR1, ETV3, ETV6, EVI5, EXOC6B, EXT1, FAAH2, FABP5, FAM107B, FAM13A, FANCA, FANCC, FANCD2, FANCI, FBXL20, FBXW7, FCGRT, FCHSD2, FEN1, FER, FERMT3, FGD4, FGFR1, FHIT, FHL1, FIGN, FKBP4, FLT3, FNDC3B, FOS, FOSB, FOSL1, FOSL2, FOXO1, FREM1, FRY, FTH1, FXN, GADD45A, GADD45B, GALNT14, GALNT3, GALNTL6, GAPDH, GAS2, GAS7, GATA2, GCNT2, GLRX, GLRX5, GLUL, GMNN, GMPR, GNAI1, GNG11, GNG2, GNG7, GP1BB, GPAT3, GPC5, GPHN, GPRIN3, GRAMD1B, GRB10, GRIP1, GRK3, GRK5, GSN, GSTP1, GTSF1, GULP1, GYPC, H1-0, H1-10, H1-2, H1-3, H1-4, H1-5, H2AC11, H2AC12, H2AC16, H2AC20, H2AC6, H2AX, H2AZ1, H3-3B, H3C2, H3C4, H4C3, H4C8, HAVCR2, HBA1, HBB, HBD, HBG1, HBG2, HCST, HDAC9, HDX, HEBP1, HELLS, HEMGN, HERPUD1, HFM1, HIP1, HIVEP3, HLA-DPA1, HLA-DPB1, HLA-DQA1, HLA-DQB1, HLA-DRA, HLA-DRB1, HLF, HLTF, HMGA1, HMGB1, HMGB2, HMGN2, HMGN5, HNRNPA2B1, HNRNPAB, HNRNPLL, HOPX, HPGD, HSP90AA1, HSP90AB1, HSP90B1, HSPA1A, HSPA5, HSPA8, HSPD1, HSPE1, HSPH1, ID1, ID2, ID3, IER2, IER3, IFI6, IFITM3, IGFBP7, IGLL1, IKZF2, IL12RB2, IL1B, IL1RAP, IL2RA, IL7, IMMP2L, INPP4B, IQCJ-SCHIP1, IRF1, ISG15, ISOC2, ITGA2, ITGA9, ITGB2, ITGB5, ITGB8, ITM2C, ITPR2, JAM3, JAML, JUN, JUNB, KCNQ5, KCNT2, KHDRBS2, KIAA0825, KIAA1328, KIAA1958, KIF11, KIF14, KIF20B, KIT, KLF2, KLF6, KLHL13, KNL1, KSR1, KYNU, L3MBTL4, LAMA2, LCA5, LCP1, LDHA, LDLRAD4, LEPR, LGALS1, LHFPL6, LIG1, LIMCH1, LITAF, LMNA, LMNB1, LMO4, LPCAT3, LRIG1, LRMDA, LRP1B, LRRC4C, LRRC75A, LRRC8C, LSP1, LST1, LTB, LXN, LYAR, LYN, LYZ, MACC1, MAD2L1, MAFF, MAGI2, MAGI3, MAK, MALRD1, MALT1, MAMDC2, MAML2, MAN1A1, MANF, MAP2K1, MAP2K2, MAP3K8, MARCHF3, MARCKS, MARCKSL1, MAST4, MASTL, MB21D2, MBOAT2, MCL1, MCM3, MCM4, MCM5, MCM6, MCM7, MCTP1, MCTP2, MDFIC, MDK, MDM2, MECOM, MED12L, MEF2A, MEF2C, MEI4, MEIS1, MGST1, MICOS10, MIF, MIMS2, MIPOL1, MKI67, MLF1, MLLT3, MMRN1, MMS22L, MOB1B, MOB3B, MOK, MPC2, MPO, MPP7, MPST, MRPL12, MRPS34, MT-CO2, MT-CO3, MT-ND5, MT2A, MTCL1, MTHFD1L, MYADM, MYCN, MYH10, MYO1D, MYO1E, MYO1F, MZB1, NAA38, NAALADL2, NAMPT, NASP, NAV1, NBEA, NCALD, NCAPG2, NCKAP1, NDC1, NDUFS5, NEDD4L, NEGR1, NFIA, NFIB, NFIL3, NFKB1, NFKBIA, NFKBIZ, NHSL1, NIBAN1, NKAIN2, NLGN1, NME1, NME4, NOP10, NOS1AP, NPDC1, NPW, NR4A1, NR4A2, NR4A3, NRGN, NRXN3, NUCKS1, NUCLEOLIN, NUSAP1, OAT, ODC1, OPHN1, ORC6, OSBPL3, OTUD7A, P2RY14, P2RY8, PA2G4, PACRG, PALD1, PALLD, PALM2AKAP2, PAM, PARD3, PARD3B, PARP8, PBX1, PCBP3, PCDH9, PCED1B, PCLAF, PCLO, PCNA, PCSK5, PDE1C, PDE4B, PDE4D, PDE5A, PDE7A, PDE7B, PDGFA, PDGFD, PDIA6, PDLIM1, PDLIM5, PDZD2, PDZD8, PEAK1, PECAM1, PFN1, PHGDH, PHLDB2, PHTF1, PIEZO2, PIK3AP1, PIK3CD, PIK3R1, PIK3R5, PIP4K2A, PIP5K1B, PITPNC1, PKIA, PKM, PLAC8, PLAGL1, PLAUR, PLCB1, PLCB4, PLEK, PLIN2, PLXDC2, PMAIP1, POLA1, POLE, POLE2, POLQ, POLR2L, POU2F2, PPIA, PPIF, PPM1H, PPM1L, PPP1R12B, PPP1R16B, PPP1R9A, PPP2R2B, PPP2R3A, PRAM1, PRC1, PRDM16, PRDX1, PRDX2, PRELID1, PREX2, PRIM2, PRKAR2B, PRKCA, PRKCB, PRKCE, PRKDC, PRKG1, PRKG2, PRKN, PROM1, PRR11, PRR16, PRSS57, PRTFDC1, PRTN3, PSD3, PSTPIP2, PTGS2, PTK2, PTMA, PTMS, PTPN14, PTPRD, PTPRE, PTPRJ, PTPRM, PTTG1, PXDN, QTMAN, RAB11FIP1, RAB27B, RAB31, RAB32, RAD51B, RAN, RANBP1, RANBP17, RAP1GAP2, RAPGEF1, RASA3, RASAL2, RASSF8, RBL1, RBM47, RBPMS, RCAN3, RCSD1, REXO2, RFX2, RFX3, RGCC, RGS1, RGS16, RGS2, RHEX, RHOB, RIF1, RIN2, RIPOR3, RNF130, RNF150, RNF220, RNLS, RORA, RPL22L1, RPS6KA2, RPS6KA5, RPS6KA6, RRM1, RTN2, RTTN, RUNX2, RUNX3, RXFP1, S100A10, S100A11, S100A4, S100A6, S100Z, SAE1, SAMD12, SAMD4A, SAMSN1, SAT1, SBF2, SCD5, SCML4, SDF2L1, SEC24D, SEL1L3, SELL, SEMA3C, SEMA4D, SERPINB1, SERPINB9, SERPINE2, SETBP1, SFMBT2, SGCZ, SGIP1, SGPP1, SH3BGRL3, SH3BP5, SH3GL3, SHROOM4, SIPA1L1, SKAP1, SKI, SLC12A6, SLC15A4, SLC22A15, SLC24A3, SLC2A13, SLC2A3, SLC2A5, SLC38A1, SLC39A11, SLC39A8, SLC40A1, SLC41A2, SLC43A2, SLC44A1, SLC66A2, SLC7A5, SLC8A3, SLC9A9, SLCO3A1, SLCO5A1, SMC1A, SMC2, SMC4, SMIM14, SMIM24, SMYD3, SNCA, SNED1, SNRPG, SNTB1, SNX25, SOCS3, SOD1, SORBS1, SORL1, SOS1, SOX4, SPECC1, SPI1, SPINK2, SPIRE1, SPNS3, SPOCK3, SPRED1, SPRED2, SPSB1, SRGAP1, SRGN, SRM, SSX2IP, ST3GAL6, ST6GALNAC3, ST8SIA6, STARD9, STAT1, STAT4, STIL, STK32B, STK33, STMN1, STON2, STOX2, STPG2, STXBP5, SUCLG2, SUMF1, SUPT16H, SUPT3H, SVIL, SYNGR1, SYTL3, TACC3, TAF4B, TAFA2, TAMALIN, TANC1, TANC2, TBC1D32, TCEAL2, TCF4, TCF7L2, TENT5A, TEX14, TFDP1, TFPI, TFRC, TGFB1, TGFBR2, THRB, TIAM1, TIGAR, TIMP1, TIMP3, TIPARP, TLE4, TMEM117, TMEM131L, TMEM141, TMEM14B, TMEM14C, TMEM163, TMEM164, TMEM200A, TMOD1, TMPO, TMSB10, TMSB4X, TMTC2, TNFAIP3, TNFAIP8, TNFRSF10C, TNFRSF21, TNFSF13B, TNIK, TOMM40, TOX, TPI1, TPK1, TPM1, TPM2, TPM4, TPST1, TPX2, TRERF1, TRHDE, TRIM2, TRIM24, TSC22D3, TSPAN14, TSPAN5, TTC27, TTC28, TTC7A, TTLL7, TUBA1A, TUBA1B, TUBA1C, TUBA4A, TUBB, TUBB4B, TUBB6, TXK, TXNIP, TYMS, TYROBP, UBAC1, UBASH3B, UBE2E2, UBE2S, UGGT2, UPP1, UROD, UST, VASP, VCL, VEGFA, VIM, VWDE, VWF, WDFY3, WDHD1, WDR49, WDR76, WRN, WWC2, WWOX, XKR6, YBX1, ZBTB16, ZBTB20, ZC3H12B, ZC4H2, ZCCHC7, ZEB1, ZEB2, ZFP36, ZFP36L1, ZFP36L2, ZFYVE28, ZGRF1, ZHX3, ZMYND8, ZNF331, ZNF367, ZNF385D, ZNF438, ZNF704, ZNF804A, ZNF804B, ZSWIM5
Column: 41588_2026_2751_MOESM4_ESM.xlsx-Table_S22_-_DEA_HSC_Baseline-Supplementary_Table_22_Differential_Gene_Expression_Analysis_-Baseline_MUT_vs_Baseline_WT

Paper: PMC13754601 (part 8 of 19)
